Paper: PMC13760877
Gene lists read by software from the paper's tables and supplementary files (Rummagene). Names were converted to human gene symbols, whatever the organism studied; row order is not kept.

Column: v1.xml-Table_1-Gene_Symbol
Genes (11): PSEN2 P2RX7 TOMM40 SORL1 BACE1 C4B TOM1 PSEN1 C4A IKBKB MAP1B
